Paper: PMC7673440
Gene lists read by software from the paper's tables and supplementary files (Rummagene). Names were converted to human gene symbols, whatever the organism studied; row order is not kept.

Column: Table_5.XLSX-Sheet1-CSTF1
Caption: Click here for additional data file
Genes (21): CPSF1 CPSF2 CPSF3 CPSF4 CPSF6 CPSF7 CSTF2 CSTF2T CSTF3 FIP1L1 NUDT21 PABPC1 PABPC4 PABPN1 PAPOLG PCF11 PPP1CA PPP1CB RBBP6 SYMPK WDR33
